Paper: PMC8242587
Source: Rummagene, which extracts columns of genes from supplementary tables. Genes are given as human symbols even where the study used another organism, and not in the table's order.

Column: fimmu-12-557994.nxml--Molecular_marker
Caption: glioma. The immune-H phenotype may be involved in immunosuppressive activities, including immunosuppressive checkpoints ( **Table 3**)  Summary of the molecular and biological functions of T cell costimulatory moleculesCoinhibitoryPD-1CTLA-4PD-L1LAG-3TIM-3TIGITVISTACostimulatoryICOSOX40GITRCD137CD40CD27
Genes (10): CD27, CD274, CD40, CTLA4, ICOS, TIGIT, TNFRSF18, TNFRSF4, TNFRSF9, VSIR
